Paper: PMC8854428
Gene lists read by software from the paper's tables and supplementary files (Rummagene). Names were converted to human gene symbols, whatever the organism studied; row order is not kept.

Column: 41467_2022_28613_MOESM5_ESM.xlsx-Figure_1a-Target
Genes (506): ABCB11, ABLIM1, ACAD9, ACBD6, ACTL7B, ACTR3B, ACTRT2, ACY3, ADAD2, ADAM19, AGPAT3, AIFM3, AKAP5, AKNAD1, ALDH16A1, ALDH9A1, ALKBH8, AMPD3, ANKRD13B, ANKRD50, ANKS4B, ANKZF1, ARAP1, ARFGAP3, ARHGAP30, ARK2N, ARL5A, ARMC8, ARSL, ART4, ASB11, ASB12, ASCC3, ASPH, ASTE1, ATP6V1B1, AUP1, AVPI1, AVPR2, AXDND1, B3GLCT, BAHD1, BBLN, BCKDK, BCL2L15, BLK, BMP2K, BORCS7, BTN3A2, BTNL9, C14orf93, C16orf78, C1GALT1, C1QB, C1RL, C1orf210, C3orf52, C5orf24, C9orf72, CABP7, CACNG3, CALD1, CAMK1D, CARMIL3, CARNMT1, CBFA2T2, CCDC106, CCDC149, CCDC15, CCDC17, CCDC51, CCDC70, CCDC89, CCDC9, CCL28, CDK11B, CEACAM21, CELA3B, CFAP65, CGAS, CHI3L2, CIAO3, CLDND2, CLEC1A, CLK3, CMTM3, COCH, COG7, COTL1, COX7A2L, COXFA4, CPA5, CPNE3, CPSF2, CRISP2, CSNK1A1, CTSE, CUEDC1, CYP4F22, CYTH4, DCAF7, DDRGK1, DDX19B, DDX41, DEPDC7, DGKI, DHRS9, DHX57, DIPK1B, DIRAS1, DMRTC1, DNAAF11, DNAJC8, DPEP3, DPH7, DRD1, DSG4, DYRK3, E2F6, ECHDC2, EDC3, EDC4, EFTUD2, ENKD1, EPB41L4A, EPHA8, ERMN, ESS2, ETNPPL, EYA4, F2RL2, FAM32A, FAM3A, FAM47B, FAM76B, FCRL6, FGF12, FITM1, FMNL3, FNDC3A, FNDC4, FOXRED2, FRMD8, FSAF1, FSD1L, GALNT5, GARIN2, GBA1, GBA2, GET1, GGA2, GGA3, GIMAP4, GIMAP5, GJA5, GLT1D1, GLT8D1, GLTP, GOLGA2, GOLM2, GORAB, GOSR2, GPN2, GPRIN1, GRK3, GTF2I, GTPBP1, H1-0, HADH, HAUS4, HAUS7, HEPHL1, HEXIM2, HMBS, HMGCLL1, HNMT, HOOK1, HS3ST1, HSPBAP1, HTR5A, HYCC2, IARS1, ICA1L, IFNK, IFNW1, IFRD2, IFTAP, IGIP, ING3, INIP, INTS6L, IQUB, IRF2BPL, ITGA11, JHY, KALRN, KANSL1, KCNAB1, KCNAB3, KCNH7, KCNK6, KCNT2, KCTD4, KIAA1586, KIF18B, KLHDC4, KRT28, KRTAP10-12, KRTAP11-1, KRTAP12-2, KRTAP13-2, KRTAP16-1, KRTAP19-7, KRTAP2-4, KRTAP24-1, KRTAP26-1, KRTAP3-1, KRTAP4-9, KRTAP9-9, LBHD1, LCN9, LCORL, LEKR1, LGR4, LHFPL6, LHPP, LIMCH1, LIPT1, LMCD1, LPAR2, LRP10, LRRC1, LRRC71, LRRFIP1, LRTM2, LUZP1, LYG2, LZIC, MAB21L4, MAGEA10, MAGEB16, MAN1C1, MAP3K7CL, METTL18, MIER2, MLIP, MMAB, MMADHC, MMGT1, MOB3A, MRGPRF, MRPL1, MRPL10, MRPL19, MRPL34, MRRF, MSTO1, MYL5, MYL6B, MYORG, MZT1, N4BP2, NAA38, NACA2, NACC2, NAGS, NDUFB10, NDUFV3, NEDD4L, NEGR1, NELFB, NFKBIE, NKAP, NKRF, NLRP10, NOP16, NPM3, NRBF2, NSD2, NSFL1C, NSG2, NSRP1, NSUN7, OR2K2, OR2T8, OR4D1, OR51E1, OR5F1, OTOS, OXGR1, P2RX6, P2RY10, PAN2, PASK, PATE2, PCDHGA12, PDZD4, PEAK3, PHPT1, PI4KB, PIEZO1, PJA2, PLCD3, PLEKHB2, PLEKHS1, PNMA8A, POFUT2, POGK, POLR2C, POU2AF2, PPIL2, PPP1R26, PPP1R35, PRG2, PRICKLE2, PROSER1, PRPH2, PRR16, PRRC2B, PRTN3, PSMD8, PSTK, PTGR2, PTGR3, PYCR2, PYM1, QTRT2, RAB29, RAB3IL1, RABGGTB, RASL10B, RASL11B, RBFOX2, RBM34, RBM41, RCC1, RCN3, RDH10, RFLNA, RGMA, RGS11, RHBDL1, RHEBL1, RHOT2, RHPN2, RMDN1, RNASE4, RNASE7, RNF128, RNF215, RPAP3, RPH3AL, RPS6KA5, RTP3, RUNDC3A, RXFP2, RXFP3, RXFP4, SAP30BP, SCGB1D1, SCN1B, SCP2D1, SEC23A, SEMA3C, SERF1A, SETD4, SF3A1, SF3A3, SFXN1, SGCA, SH2B2, SH2D4A, SHFL, SIGLEC11, SIGMAR1, SIK3, SIRAL1, SKA1, SKIC8, SLC22A12, SLC27A2, SLC27A4, SLC33A2, SLC35D2, SLC5A2, SLC60A1, SLC6A15, SMDT1, SMIM11, SMIM14, SNF8, SNRNP200, SNU13, SNX11, SPAG6, SPEF1, SPICE1, SPINDOC, SRMS, ST6GAL2, STARD5, STK26, STXBP5, SUDS3, SUN5, SYCE1, SYT8, SYTL2, TAF1B, TBC1D10C, TBC1D17, TBC1D7, TBC1D9B, TCEAL2, TCEAL5, TCERG1L, TCP11, TDO2, TEKT1, TEKT2, THAP4, TIMCC, TIPARP, TKFC, TLE3, TM2D1, TMEM125, TMEM129, TMEM134, TMEM169, TMEM185A, TMEM200A, TMEM41A, TMEM80, TNNC1, TOR1AIP1, TPRG1, TRAPPC9, TREML4, TRIM21, TRIM46, TRIM52, TRIM74, TRMT44, TRNT1, TRUB1, TRUB2, TSPYL1, TSSK1B, TSSK2, TSSK3, TTYH3, TUBG1, UBE2F, UBQLNL, UBR3, UBXN2B, UBXN6, UCP3, ULK1, ULK3, UPK3B, USP30, USP32, USPL1, VSTM2L, WDR5B, WDR81, WFDC11, XIRP2, XYLB, YOD1, YY1AP1, ZBTB25, ZBTB44, ZC3H10, ZC3H4, ZC3H8, ZC4H2, ZDHHC15, ZFP3, ZFPL1, ZMYM5, ZMYM6, ZNF114, ZNF155, ZNF23, ZNF232, ZNF280A, ZNF35, ZNF358, ZNF362, ZNF479, ZNF483, ZNF496, ZNF549, ZNF561, ZNF574, ZNF575, ZNF579, ZNF641, ZNF649, ZNF688, ZNF786, ZSCAN18, ZSCAN21
